Paper: PMC9437438
Source: Rummagene, which extracts columns of genes from supplementary tables. Genes are given as human symbols even where the study used another organism, and not in the table's order.

Column: fcell-10-913684.nxml--Gene; fcell-10-913684.nxml--Ensemble
Caption: AGTR1, JAK2, RAF1, CAMK2A, CAMK2B, CAMK2D, CAMK2G, CLCN6, ARAF, and PITPNC1. As shown in **Table 1**  AGTRAP-related genesENSG00000144891ENSG00000096968ENSG00000132155ENSG00000154217ENSG00000078061ENSG00000011021ENSG00000070808ENSG00000058404ENSG00000145349ENSG00000148660
Genes (10): CLCN6, PITPNC1, AGTR1, CAMK2A, RAF1, JAK2, CAMK2B, CAMK2D, ARAF, CAMK2G
